Paper: PMC4093529
Source: Rummagene, which extracts columns of genes from supplementary tables. Genes are given as human symbols even where the study used another organism, and not in the table's order.

Column: ajas-27-4-464-2.nxml--Gene_family
Caption: have undergone expansion than that in polytocous species and vice versa is shown in **Table 1**  Gene families with the most significant difference in the number of expansion genes for monotocous and polytocous mammals1EPHA4EPHA6EPHA8REEP2REEP4REEP6
Genes (7): EPHA5 REEP3 EPHA10 EPHA3 REEP1 REEP5 EPHA7

Column: ajas-27-4-464-2.nxml--Human
Genes (6): REEP2 EPHA4 REEP4 EPHA8 EPHA6 REEP6
